Paper: PMC12664361
Gene lists read by software from the paper's tables and supplementary files (Rummagene). Names were converted to human gene symbols, whatever the organism studied; row order is not kept.

Column: main.nxml-Table_4-Item
Genes (7): CASP8, OCLN, RPL4, TJP1, HMBS, JAM2, CASP3
